Paper: PMC6048292
Gene lists read by software from the paper's tables and supplementary files (Rummagene). Names were converted to human gene symbols, whatever the organism studied; row order is not kept.

Column: fnins-12-00466.nxml--Gene_symbol
Caption: Table **1**  Ferroptosis-related genes that are transcriptionally regulated by Nrf2Glutathione-relatedGCLMGCLCGSSSLC7A11GPX4GSRTXN1TXNRD1Iron-relatedFTH1FTLTFRCFPN1 (SLC40A1)MT1GHMOX1BLVRABLVRBFECHABCB6HRG1NAPDH regenerationG6PDPGDME1Transcription factorsPPARGPPARGC1A
Genes (22): ABCB6, BLVRA, BLVRB, FECH, FTH1, FTL, G6PD, GCLC, GCLM, GPX4, GSR, GSS, HMOX1, ME1, MT1G, PGD, PPARG, PPARGC1A, SLC7A11, TFRC, TXN, TXNRD1
